Paper: PMC7239769
Source: Rummagene, which extracts columns of genes from supplementary tables. Genes are given as human symbols even where the study used another organism, and not in the table's order.

Column: 41388_2020_1280_MOESM3_ESM.xlsx-Main_Sheet-Unnamed_5
Caption: Americans tumors were EXO1 (89%), ATR (73%), POLQ (68% of PCa), NEIL3 (47%), ERCC6 (4**2**)  Supplementary data 2
Genes (114): AR, XRCC1, XRCC5, CDK2, POLD1, RFC3, ERCC4, XRCC6, PCNA, CDKN1A, CDC25A, RB1, CCND3, CDK7, RFC2, FOXA1, TP73, E2F1, CDKN1B, E2F4, RFC1, POLH, EXO1, ABL1, CCND1, LIG1, CHEK2, FOXC2, NHEJ1, E2F2, EGR3, TDG, APEX1, DDB2, RFC4, LIG4, POLM, PMS1, EGR2, CCNA2, DDB1, APEX2, ACOX2, TMPRSS2, POLL, BLM, GADD45B, SMUG1, NEIL1, XPA, CCNE1, DNTT, EGR1, CHEK1, MSH3, ERCC6, NOTCH1, RPA4, POLK, POLE, RBBP8, CCND2, JAG1, ERCC2, MSH2, CCNH, MRE11, RAD50, RAD51, GTF2H4, POLI, UNG, E2F5, MSH6, EGR4, POLD2, LIG3, RFC5, PARP1, NTHL1, NEIL2, RPA1, MPG, CDK6, ERCC3, NFKBIA, GTF2H3, CDKN2C, CDK4, ATR, MAPK8, ATM, MLH1, XPC, ERCC8, MUTYH, JUN, NEIL3, BRCA2, GTF2H1, PMS2, RAD23B, BRCA1, MBD4, MLH3, POLQ, OGG1, PNKP, TP53, NBN, CDKN2A, POLB, NFKB1, E2F3

Column: 41388_2020_1280_MOESM2_ESM.docx-0-Unnamed_0
Caption: some of these mutations are prevalent (clonal), and in only some tumors (Supplementary data **1**)  Supplementary data 1
Genes (125): GTF2H4, PNKP, ATR, CDK2, ERCC6, RB1, MSH3, CHEK1, ACOX2, EGR1, UNG, ATM, EGR3, TFDP1, CHEK2, POLM, XRCC1, TDG, DNTT, MDM2, TP73, CDKN2A, NBN, ERCC4, PCNA, LIG4, GTF2H3, RFC2, LIG3, GTF2H1, SMUG1, POLK, CCND1, CDK7, PARP1, NEIL3, EGR2, FOXA1, FEN1, CDK4, RBBP8, POLD1, MLH3, MRE11, RPA1, ERCC5, LIG1, NEIL2, POLE, RPA4, CUL4A, APEX2, ABL1, MSH2, XPC, CCNH, XRCC6, MSH6, GADD45G, E2F2, XRCC5, RFC3, PMS2, MBD4, CDKN1B, JUN, GADD45B, CDC25A, CCND2, BRCA1, RAD51, ERCC2, MPG, CCND3, MUTYH, NFKBIA, XPA, CDKN2B, TMPRSS2, RFC1, CDK6, E2F1, POLD2, CDKN2D, AR, ERCC3, EGR4, EXO1, CDKN2C, RFC5, POLL, JAG1, ERCC8, NHEJ1, RFC4, NTHL1, POLD4, CDKN1A, POLB, POLQ, E2F4, GADD45A, CCNA2, RAD23B, CCNE1, BLM, DDB1, POLH, DDB2, E2F3, BRCA2, E2F5, RAD50, PMS1, OGG1, MAPK8, MNAT1, RBX1, NFKB1, NEIL1, POLI, MLH1, TP53, RAD23A, APEX1
